Paper: PMC3491803
Gene lists read by software from the paper's tables and supplementary files (Rummagene). Names were converted to human gene symbols, whatever the organism studied; row order is not kept.

Column: NIHMS407586-supplement-3.xlsx-Gene_prioritization-GRAIL_genes
Caption: 163 regions, of which 71 are reported here for the first time (Table 1, **Supplementary Table 2**)
Genes (49): IRF8, SMAD7, IKZF3, TNFRSF6B, DOK3, DAP, IL12B, NOD2, GPR183, SMAD3, PRKCD, CARD11, RPS6KA4, ITGAL, CD226, CRTC3, FOS, IL23R, CXCR5, TNFAIP3, JAK2, ZPBP, SPRED2, IFIH1, CREB5, CNTF, TRIB1, CARD9, GPR35, CEBPB, CREM, UCN, EPO, SPRY4, NFKB1, PTPN22, CEBPG, IRF5, RIPK2, PTGER4, MAP3K8, TNFRSF9, NFIL3, TXK, TNFRSF14, MAPK1, C1orf53, RORC, ICOSLG

Column: NIHMS407586-supplement-3.xlsx-Gene_prioritization-DAPPLE_genes
Caption: 163 regions, of which 71 are reported here for the first time (Table 1, **Supplementary Table 2**)
Genes (22): SOCS1, TEC, HSPA6, FOS, STAT1, CALM3, PHACTR2, IFNG, IL12B, IL2, ITPKA, TRAF3IP2, REL, ITGAL, EPO, JAK2, STAT3, MAP3K8, NFKB1, CARD11, IL6ST, TYK2

Column: NIHMS407586-supplement-3.xlsx-Gene_prioritization-cSNP
Caption: 163 regions, of which 71 are reported here for the first time (Table 1, **Supplementary Table 2**)
Genes (21): YDJC, ZNF831, IL23R, ITLN1, ATG16L1, REV3L, ADAM30, UBQLN4, NOD2, FUT2, TUBD1, MUC19, SLC22A4, CARD9, CD6, TNFRSF14, FCGR2A, CD226, GPR65, LACC1, GPR35

Column: NIHMS407586-supplement-3.xlsx-Gene_prioritization-eQTL_Genes
Caption: 163 regions, of which 71 are reported here for the first time (Table 1, **Supplementary Table 2**)
Genes (37): CD226, NKX2-3, DAP, NDUFAF1, SLC9A3, BORCS5, SMURF1, PRKCB, MMEL1, LACC1, ZFP90, MTMR3, GPX4, CPEB4, ATG16L1, ITIH4, CCL2, DLD, HSPA6, NDFIP1, MLH3, SLC10A4, RPS6KA2, CREM, ADCY3, RPS6KB1, CD40, MANBA, ZFP36L1, RASGRP1, TRAF3IP2, GNA12, JAZF1, RMI2, SP140, DNMT3B, KIR2DL1

Column: NIHMS407586-supplement-3.xlsx-Gene_prioritization-Co-expression_net_Genes
Caption: 163 regions, of which 71 are reported here for the first time (Table 1, **Supplementary Table 2**)
Genes (33): INPP5D, APOBEC3G, ARHGAP45, CCDC88B, CTSZ, IKZF1, CD226, DOK3, PFKFB4, CCL13, VDR, PLTP, TAGAP, GPR18, IFNG, KIF21B, NUSAP1, LPXN, FASLG, PLCH2, GPR65, TNNI2, HCK, LILRB4, TTYH3, RASGRP1, TNC, CXCL5, STAT1, DCLRE1B, LGALS9, PRKCB, CARD9

Column: NIHMS407586-supplement-4.xlsx-PID_details-Gene
Caption: and infectious disease susceptibility risk alleles on gene function and expression is summarized in **Supplementary Table 3**
Genes (17): CD40, ADA, STAT1, NBN, IFNGR2, CARD9, TYK2, SLC37A4, NOD2, BLM, STAT3, SP110, AIRE, IL12B, FASLG, DNMT3B, IL2RA

Column: NIHMS407586-supplement-4.xlsx-MSMD_details-Gene
Caption: and infectious disease susceptibility risk alleles on gene function and expression is summarized in **Supplementary Table 3**
Genes (8): IL12B, TYK2, STAT3, IFNGR2, IRF8, IFNGR1, IL12RB1, STAT1

Column: NIHMS407586-supplement-4.xlsx-Leprosy_details-Gene
Caption: and infectious disease susceptibility risk alleles on gene function and expression is summarized in **Supplementary Table 3**
Genes (6): RIPK2, TNFSF15, IL23R, NOD2, RAB32, LACC1
